Source: Rummagene, which extracts columns of genes from supplementary tables. Genes are given as human symbols even where the study used another organism, and not in the table's order.

Genes (19): LUM, C1QA, C1QB, VCAM1, RARRES2, C1QC, CCL18, APOC1, C1R, CXXC5, PTGDS, CXCL9, COL1A2, CXCL13, TCIM, CCL19, COL3A1, SLAMF8, SPARCL1
Column: nihms-1870914.nxml--Gene_Symbol
Caption: control samples. This analysis returned 320 genes for which splice variants were significantly different (**Table 4**)  Top 20 most significant splice variants (sorted by gene)ENSG00000130203ENSG00000108821ENSG00000196739ENSG00000122406ENSG00000067082ENSG00000124193ENSG00000071967ENSG00000214176ENSG00000165280ENSG00000110367ENSG00000054118ENSG00000072694ENSG00000133048ENSG00000142089ENSG00000042980ENSG00000185043ENSG00000171467ENSG00000233927ENSG00000007080ENSG00000198026

Genes (19): CHI3L1, SRSF6, CYBRD1, FCGR2B, ZNF335, COL27A1, CIB1, DDX6, COL1A1, CCDC124, KLF6, RPL5, IFITM3, APOE, ZNF318, VCP, RPS28, ADAM28, THRAP3
Column: nihms-1870914.nxml--Ensembl_ID; nihms-1870914.nxml--Gene_symbol

Genes (12): OGN, PRELP, OPTC, OMD, NYX, TSKU, BGN, ASPN, ECM2, KERA, LUM, PODNL1
Column: nihms-1870914.nxml--SLRP_Class

Paper: PMC9980876
